Paper: PMC5854974
Gene lists read by software from the paper's tables and supplementary files (Rummagene). Names were converted to human gene symbols, whatever the organism studied; row order is not kept.

Column: Table1.DOCX-0-FGFR1
Caption: primers used to amplify the target genes and β-actin were listed in the Table **S1**  Click here for additional data file
Genes (8): CIDEA, FGF21, FGFR1, GYS2, IL6, KLB, PRDM16, UCP1
